Source: Rummagene, which extracts columns of genes from supplementary tables. Genes are given as human symbols even where the study used another organism, and not in the table's order.

Genes (10): ACOT9, AHSA1, CCDC117, CENPF, MCM4, NUSAP1, POLR1D, RBM3, REPIN1, ZBED5
Column: txy053.nxml--Gene_name
Caption: (Table 1), and 48 were DE (P ≤ 0.05) between ZH and control lambs (**Table 2**)  Top 10 transcripts (by Adj P value) altered in lambs due to heat stressRBM3POLR1DAHSA1CENPFCCDC117ACOT9ZBED5MCM4REPIN1NUSAP1

Paper: PMC7200854
